Paper: PMC10280914
Source: Rummagene, which extracts columns of genes from supplementary tables. Genes are given as human symbols even where the study used another organism, and not in the table's order.

Column: 12920_2023_1566_MOESM1_ESM.xlsx-Sheet1-Table_S1_The_differentially_expressed_proteins
Caption: Supplementary Material 1
Genes (315): PLA2G2A, CTSB, PRELP, ACAA2, NDUFA13, ABI3BP, LOX, ARPC2, OAS3, ACTR3, TPM4, CYC1, CORO1C, CRTAC1, H2AZ2, LOXL3, C5AR1, NAGK, RALY, ATP1A1, FHL1, UQCRC2, HABP2, PLIN1, MFGE8, CORO1A, SLC25A6, H2BC26, EPHX1, DKK1, RAB5C, H2BC9, RPS17, MGST2, AP1M1, H1-5, ALOX5, RPL7A, UQCRC1, IL4I1, RAB8B, CHAD, AZU1, CILP2, CYBB, ACOT9, SEC23A, APOD, SERPINA10, ATP5PB, QPCT, RPL7, RPS2, CAPZA1, NDUFB4, RPL35, ACAN, OPA3, SPCS3, SMOC2, UGGT1, LTF, RTRAF, PGLYRP1, LGALS1, STAT1, SAMHD1, HDLBP, H3-7, CYBA, CHADL, CAMP, ANG, TKT, TUFM, ERO1A, PDXP, AIFM1, CYFIP1, CAPZB, PRKCD, NT5C3A, S100A12, RPS27L, RPL13A, VCAN, LTBP2, RPL5, VDAC1, MYOF, RPS14, RPS4X, CORO1B, EDIL3, CKM, RPL24, TNNI1, TMEM94, PCOLCE2, AP1G1, IVD, CTSD, LCP1, PRPF19, SLPI, SERPINE2, DLST, ELANE, BPI, RARRES2, SERPINH1, RPL17, SLC25A13, EEF1B2, HSPD1, ECH1, ARCN1, RPL26, FMOD, ATP5ME, MGP, RPS6, GCLM, ETFA, TWIST1, RPS24, ADD2, MACROH2A1, GPD2, CRP, DDOST, CNMD, PRKAA1, ME2, PHB2, ATP5MG, PADI4, PCBP2, GC, SRPX2, NARS1, DNAJC13, FLII, COPG1, CHCHD3, COMP, FGFBP2, SCRG1, TIMP3, SERPINA4, PSMB9, TMED10, MMP8, AK1, RAF1, HTRA1, LUM, PTPRC, NLRC5, DEFA3, LGALS9, COXFA4L3, HHIPL2, PREP, SNX1, ARPC5, NDUFB10, DPT, LAP3, CDA, ARHGDIB, IQGAP1, COL18A1, TSPO, ACO2, CS, CNDP2, ATP5MF-PTCD1, SLC25A5, HSD17B10, S100A11, RPL3, MAGT1, TECR, GBP1, FRZB, VPS26A, SLC25A3, ATP6V1G1, ATAD3A, P4HB, PRG4, PCMT1, LAMA5, MNDA, COX5B, ACSL1, HK3, VDAC3, MMP9, PFN1, CD14, PAPSS2, CDC37, NANS, TCIRG1, IGFBP5, RPS12, ACADVL, DECR1, CHMP4B, COPB1, ATP5F1C, ARPC1B, COX6C, MPST, NDUFV1, RPS9, LYN, IGF2R, ADSS1, H4C8, RPL29, SOD3, ITGAM, CFHR1, SACM1L, ITGAX, DLD, PLEC, PYGM, EEF1G, CHMP2A, ACTN4, SPCS2, RPL9, RPL36, DPYD, COPB2, CDH1, PDIA3, LCN2, PHB1, CCAR2, HINT2, CRYAB, ACOT13, SMOC1, VASP, ACOT1, IDH2, RPS23, TAP1, DLAT, SLC2A3, CYRIB, NCEH1, ITGB2, ERAP1, NNT, COL11A2, ALDH2, RPL4, NCKAP1L, HSPA5, NCF4, ECRG4, RHOG, RAB7A, KIF22, PPA1, FBP1, VPS35, SNRPG, RPA2, NDUFA9, RPL23, SRP72, SERPINA5, GIMAP1, AEBP1, RAB18, PEX11B, CXCL10, ATP13A1, STOML2, RPL34, RNF213, CLEC3A, RACK1, CILP, RPL38, MVP, LONP1, NDUFS1, RPS3, OSTC, CSNK2B, ANXA3, ALDOA, PSMB10, RPL19, ANXA11, SLC25A24, SFXN3, SFXN1, APOC3, KHSRP, DYNC1H1, RPL18, CCDC80, NCLN, TAP2, EFEMP2, OGN
